Gene lists read by software from the paper's tables and supplementary files (Rummagene). Names were converted to human gene symbols, whatever the organism studied; row order is not kept.

Genes (9): CXCL10, CD36, HMGCR, UCP1, CCL2, FASN, LIPE, SCD, CCL5
Column: 10020_2024_Article_1003.nxml-Table_1-Gene_name

Paper: PMC11600876
